Paper: PMC10292903
Source: Rummagene, which extracts columns of genes from supplementary tables. Genes are given as human symbols even where the study used another organism, and not in the table's order.

Column: aging-15-204793.pdf-1-Gene_Name
Genes (18): ALOX5, IRS2, IER5, CPEB4, ADAMTS1, ASXL1, ZBTB43, ARHGEF7, ZBTB40, LPIN1, NNMT, JOSD1, EGR2, ATF6, PYGO1, FOSL1, NR4A1, IDI1
